Paper: PMC7953168
Gene lists read by software from the paper's tables and supplementary files (Rummagene). Names were converted to human gene symbols, whatever the organism studied; row order is not kept.

Column: fgene-12-626764.nxml--Gene
Caption: survival curves of the top two significant modules in WGCNA-mRNA (Supplementary Figure 2 and **Table 1**)  22 survival-related genes in brown and yellow moduleN4BP2L1C6DMGDHACADLCYP7A1MANFSARDHTUBE1ANXA10SLC38A4C8BLPAMAT1AADH4SLC10A1FNIP2CYP4F2TTC36ADRA1AGYS2ABATCPEB3
Genes (22): ABAT ACADL ADH4 ADRA1A ANXA10 C6 C8B CPEB3 CYP4F2 CYP7A1 DMGDH FNIP2 GYS2 LPA MANF MAT1A N4BP2L1 SARDH SLC10A1 SLC38A4 TTC36 TUBE1

Column: Table_5.docx-0-gene
Caption: data of the most significant module among the constructed modules (Supplementary Tables 3, 4, **5**)  167 hub genes in brown module  Click here for additional data file
Genes (166): AADAT ABAT ABCC9 ACAA1 ACAA2 ACACB ACADL ACADM ACADS ACADSB ACSL1 ACSL4 ACSM3 ACSM5 ADGRA3 ADH4 ADRA1A AGL AGXT2 AKR1D1 ALDH2 ALDH6A1 ALDH8A1 ANXA10 AQP8 ARHGEF26 ARID3C ASCL1 ATAD3C ATP11C AVPR1A BBOX1 BCKDHB BDH2 BHMT C1RL C6 C8A C8B CBR4 CD302 CISH CLTRN CNDP1 CPEB3 CPED1 CPT2 CYP2B6 CYP2C8 CYP39A1 CYP3A43 CYP4A11 CYP4A22 CYP4F2 CYP4V2 CYP7A1 CYP8B1 DBT DIRAS3 DMGDH DNAJC25 EFHD1 EPB41L4B EPHX2 ESR1 ETFDH F9 FAHD2A FAM13A FAM149A FAM151A FNIP2 FOLH1 FOXO1 GASK1A GBP7 GCDH GCGR GHR GIPC2 GLS2 GLYAT GLYATL1 GNAO1 GNE GNMT GPD1 GPR146 GRAMD1C GSTM1 GSTZ1 GYS2 HAAO HAO1 HAO2 HSD17B13 IGFALS INHBC IYD KCNN2 KDM8 KLHL15 KLKB1 LARP1B LCAT LIPG LPA MANF MASP1 MAT1A MFAP3L MFSD2A MMUT MOGAT2 MPDZ MRAP2 MTHFD1 N4BP2L1 NAT1 NDRG2 NR1I2 NR3C2 OXT PANK1 PBLD PLG PLIN1 PLPP3 PPP1R3B RDH16 RETREG1 RNF125 RNF152 SARDH SCP2 SHMT1 SLC10A1 SLC22A1 SLC25A47 SLC28A1 SLC35D1 SLC38A4 SLC39A14 SLC41A2 SLC46A3 SORL1 SPRYD4 SPTBN2 SRD5A1 SRD5A2 STEAP3 TCAP TDO2 TGFBR3 THRSP TLCD4 TMEM25 TMEM82 TPPP2 TSLP TTC36 TUBE1 UGT2B7 UROC1 XDH ZFP1

Column: Table_4.docx-0-gene
Caption: was the highest positive correlation with tumor tissues (correlation coefficient = −0.79, P = 1e-**4**)  119 hub genes in yellow module  Click here for additional data file
Genes (119): ACSM1 ADAMTS13 ADGRG7 ADRA2B AGTR1 ANGPTL6 APOF AQP3 ATF3 BCO2 C11orf96 C21orf91 CCDC187 CCDC71L CCL14 CCL23 CD5L CDC37L1 CDHR2 CEACAM20 CETP CFP CLDN15 CLEC1B CLEC4G CLEC4M CLTCL1 COL5A3 COLEC10 CRHBP CRIPTO CSRNP1 CYP26A1 CYP2C19 DBH DBNDD1 DCUN1D3 DNASE1L3 DTX1 DUSP1 DUSP5 DUSP6 ECM1 EGR1 EGR2 EHD3 EPHA2 ETS2 FCN2 FCN3 FOS FOSB FRMD4B GADD45B GDF2 HAMP ID1 IER2 IGFBP3 IL18R1 IL1RAP IL1RN INS-IGF2 JUN KBTBD11 KLF10 KLF6 LDLR LIFR LY6E MAFF MAP2K3 MARCO MBNL2 NAT2 NFIL3 NKX3-1 NPM2 NR4A1 NR4A2 NR4A3 OIT3 PDE7B PHLDA1 PIM1 PLIN2 PLSCR4 PNRC1 PTH1R PZP RASGEF1B RBP7 RCAN1 RIPK4 RND3 SCGB3A1 SERPINB8 SERPINE1 SERTAD1 SGMS2 SIK1 SLC19A3 SLC38A2 SLC51B SOCS2 SOCS3 SPRY2 TCIM TENT5A TIMD4 TMEM150B TMEM45B TMPRSS2 TRIB1 VIPR1 VNN1 ZBTB21 ZC2HC1C ZFP36
